Paper: PMC5012956
Gene lists read by software from the paper's tables and supplementary files (Rummagene). Names were converted to human gene symbols, whatever the organism studied; row order is not kept.

Column: v1.xml-Table_1-EtOH_20_mM
Genes (24): ANKRD28 CD44 CLCN5 ELK4 ITGA8 LRCH3 LRP1 MACF1 MAP4K4 MCTP2 MYCBP2 NFAT5 PARVA PIK3C2A PPP1R9B QSER1 RAB3B RALGPS2 RANBP2 RNF167 SATB2 SPATS2L SPEN ZCCHC7

Column: v1.xml-Table_1-Unnamed_2
Genes (23): APOOL ATG3 C6orf62 CALD1 DDR2 DHFR EHBP1L1 EIF5B ERCC8 ESCO1 GNG12 ITPRIPL2 KDM6B KPNA5 MZT1 N4BP2L2 PTPN11 PTPRO RPL37A TMPO WSB1 ZNF655 ZYG11B
